Paper: PMC11190564
Source: Rummagene, which extracts columns of genes from supplementary tables. Genes are given as human symbols even where the study used another organism, and not in the table's order.

Column: mmc3.xlsx-Fig_3_k-2000-2023_QIAGEN_All_rights_reserved
Genes (1206): AAK1, AARS1, ABAT, ABRACL, ACAA2, ACACA, ACADL, ACADM, ACAT1, ACAT2, ACLY, ACO1, ACO2, ACOT1, ACOT2, ACOT4, ACOT7, ACP1, ACSBG1, ACSF2, ACSL6, ACTA1, ACTA2, ACTB, ACTBL2, ACTC1, ACTG1, ACTG2, ACTN1, ACTR1A, ACTR2, ACTR3, ACTR3B, ACY3, ACYP2, ADAM10, ADD1, ADD2, ADD3, ADH4, ADH5, ADO, ADRM1, ADSL, ADSS1, AFG3L2, AHCY, AHCYL1, AHCYL2, AHSA1, AIFM1, AK1, AK3, AK4, AKAP12, AKR1A1, AKR1B1, ALB, ALDH1A1, ALDH1L1, ALDH1L2, ALDH2, ALDH3B1, ALDH5A1, ALDH6A1, ALDH7A1, ALDH9A1, ALDOA, ALDOC, AMPD2, AMPH, ANK1, ANK2, ANK3, ANKS1B, ANXA2, ANXA3, ANXA5, ANXA6, ANXA7, AP1G1, AP2A1, AP2A2, AP2B1, AP2M1, APOE, APOO, APP, APRT, AQP4, ARF1, ARF3, ARF4, ARFGAP1, ARHGDIA, ARL15, ARL6IP5, ARL8A, ARL8B, ARPC1A, ARPC2, ARPC3, ARPC4, ARPC5, ARRB1, ASPA, ASRGL1, ASS1, ATF4, ATL1, ATP1A1, ATP1A2, ATP1A3, ATP1B1, ATP1B2, ATP1B3, ATP2A1, ATP2A2, ATP2B1, ATP2B2, ATP2B4, ATP5F1A, ATP5F1B, ATP5F1C, ATP5F1D, ATP5IF1, ATP5MG, ATP5MJ, ATP5MK, ATP5PB, ATP5PD, ATP5PO, ATP6V0A1, ATP6V0D1, ATP6V1A, ATP6V1B2, ATP6V1C1, ATP6V1C2, ATP6V1D, ATP6V1E1, ATP6V1E2, ATP6V1F, ATP6V1G1, ATP6V1G2, ATP6V1H, ATP8A1, AUH, AVIL, BAIAP2, BASP1, BCAN, BCAS1, BCAT1, BDH1, BIN1, BLMH, BLVRA, BLVRB, BMP2K, BPNT1, BSG, BSN, C1QBP, C1orf198, CA2, CACNG8, CADM2, CADM3, CADM4, CADPS, CADPS2, CALB2, CALML3, CALR, CAMK1, CAMK1D, CAMK2A, CAMK2B, CAMK2G, CAMKV, CAND1, CANX, CAP1, CAPN2, CAPNS1, CAPZA1, CAPZA2, CAPZB, CARHSP1, CARMIL2, CASKIN1, CAT, CBR1, CBR3, CCT2, CCT3, CCT4, CCT6A, CCT6B, CCT7, CCT8, CD44, CD47, CD59, CD82, CD9, CDC50A, CDC50B, CDH13, CDK5, CEND1, CERK, CFAP263, CFL1, CFL2, CHCHD3, CHP1, CISD1, CKB, CKMT2, CLASP2, CLDN11, CLEC2L, CLIP2, CLTA, CLTB, CLTC, CMTM4, CNDP2, CNN3, CNP, CNRIP1, CNTN1, CNTNAP1, COASY, COL25A1, COL4A2, COMTD1, COPB2, COPS4, COPS7A, COPS8, CORO1A, CORO1B, COTL1, COX4I1, COX5A, COX7A2, COXFA4, CPE, CPLX1, CPLX2, CRIP2, CRK, CRMP1, CRYAB, CRYL1, CS, CSRP1, CST3, CTBP1, CTNNA1, CTNNB1, CTNND2, CYC1, CYCS, CYRIA, CYRIB, DAD1, DARS1, DBI, DBN1, DBNL, DCLK1, DCTN1, DCTN2, DDAH1, DDAH2, DDC, DDT, DDX5, DECR1, DGKG, DHCR7, DHRS1, DIP2B, DLAT, DLD, DLG2, DLG4, DLGAP3, DLST, DMXL2, DNAJA1, DNAJC5, DNM1, DNM1L, DNM3, DNPEP, DPM3, DPYS, DPYSL2, DPYSL3, DPYSL4, DPYSL5, DSTN, DTD1, DUSP15, DUSP3, DYNC1H1, DYNC1LI2, ECHDC1, ECHS1, ECI1, EEF1A1, EEF1A2, EEF1B2, EEF1D, EEF1G, EEF2, EFHD2, EHD1, EHD3, EHD4, EIF2A, EIF2S3, EIF3B, EIF4A1, EIF4A2, EIF4B, EIF4H, EIF5A, EIF5A2, ELAVL1, ELAVL2, ELAVL3, ELMO1, EMC2, EML2, ENDOD1, ENO1, ENO2, ENPP6, ENSA, EPB41L1, EPB41L2, EPB41L3, EPDR1, EPM2AIP1, ERLIN1, ERMN, ESD, ESYT1, ETFB, ETFDH, FABP5, FABP7, FAH, FAHD2B, FASN, FAU, FBXO2, FH, FIGNL1, FKBP1A, FKBP2, FLNC, FNDC5, FSCN1, FTH1, FXYD1, G6PD, GAD1, GAP43, GAPDH, GAPDHS, GARS1, GDA, GDAP1, GDI1, GDI2, GET3, GFAP, GJA1, GLO1, GLOD4, GLRX, GLTP, GLUD1, GLUL, GMFB, GMPPA, GNA11, GNA13, GNAI1, GNAO1, GNAQ, GNAS, GNB1, GNB2, GNB5, GNG12, GNG2, GNG3, GNG7, GOT1, GOT2, GPD1, GPD1L, GPD2, GPHN, GPI, GPM6A, GPM6B, GPR37, GPRC5B, GPX4, GRHPR, GRIA1, GRIA2, GRM3, GRSF1, GSK3B, GSN, GSS, GSTA1, GSTA3, GSTA5, GSTM2, GSTM3, GSTM5, GSTO1, GSTO2, GSTP1, GSTZ1, GYG1, H1-0, H1-6, H2AC1, H2AC11, H2AC12, H2AC14, H2AC15, H2AC16, H2AC17, H2AC20, H2AC21, H2AC25, H2AC4, H2AC6, H2AC7, H2AC8, H2AJ, H2AZ1, H2AZ2, H2BC1, H2BC11, H2BC12, H2BC15, H2BC17, H2BC18, H2BC3, H2BC8, H2BC9, H3C14, H3C6, HADHA, HADHB, HAGH, HAPLN1, HAPLN2, HARS1, HBB, HCN2, HDHD2, HDLBP, HEBP1, HEPACAM, HIBADH, HIBCH, HINT1, HINT3, HK1, HK2, HKDC1, HNRNPA1, HNRNPA2B1, HNRNPC, HNRNPD, HNRNPF, HNRNPH1, HNRNPH2, HNRNPK, HNRNPM, HNRNPU, HPCA, HPCAL4, HPRT1, HRAS, HSD17B10, HSD17B12, HSD17B4, HSD17B8, HSP90AA1, HSP90AB1, HSP90B1, HSPA12A, HSPA12B, HSPA1L, HSPA2, HSPA4, HSPA4L, HSPA5, HSPA8, HSPA9, HSPB1, HSPD1, HSPE1, HSPH1, ICAM5, IDE, IDH1, IDH2, IDH3A, IDH3B, IDH3G, IGSF8, IMMT, IMPA1, IMPACT, INA, IPO7, IQSEC1, IQSEC2, IRGQ, ITPA, ITPKA, ITPKB, IVD, JAM3, KCNAB1, KCNAB2, KCNC3, KCNJ10, KCTD12, KHSRP, KIF1A, KIF1B, KIF5C, KIT, KLC1, KPNB1, KRAS, KRT1, KRT16, LANCL1, LANCL2, LAP3, LASP1, LCP1, LDHB, LDHC, LETM1, LETM2, LGALSL, LGI1, LGI3, LIN7A, LIN7B, LIN7C, LLGL1, LMNA, LMNB1, LONP1, LPGAT1, LRPPRC, LRRC47, LSAMP, LTA4H, LXN, LYPLA1, MACROH2A1, MACROH2A2, MAFG, MAG, MAOA, MAOB, MAP1A, MAP1B, MAP1S, MAP2, MAP2K1, MAP2K4, MAP4, MAP6, MAP6D1, MAP7D1, MAPK1, MAPK10, MAPK3, MAPK8, MAPK8IP3, MAPK9, MAPRE1, MAPRE3, MAPT, MARCKSL1, MAT2A, MATR3, MBP, MCCC1, MDH1, MDH2, MGST3, MIF, MOBP, MOCS3, MOG, MPC1, MPC2, MPI, MRI1, MSN, MT-CO2, MT-ND4, MT-ND5, MTCH1, MTCH2, MTPN, MYADM, MYH10, MYH14, MYL12A, MYL12B, MYL3, MYL6, MYL6B, MYL9, MYO18A, MYO1D, MYO5A, MYO6, NACA, NAP1L1, NAP1L4, NAPA, NAPB, NAPG, NARS1, NAXD, NAXE, NCALD, NCAM1, NCAN, NCDN, NCKAP1, NDRG1, NDRG2, NDRG4, NDUFA10, NDUFA12, NDUFA13, NDUFA2, NDUFA3, NDUFA5, NDUFA6, NDUFA7, NDUFA8, NDUFA9, NDUFB10, NDUFB2, NDUFB3, NDUFB4, NDUFB5, NDUFB6, NDUFB9, NDUFC2, NDUFS1, NDUFS2, NDUFS3, NDUFS4, NDUFS6, NDUFS7, NDUFS8, NDUFV1, NDUFV2, NEBL, NECAB2, NECAP1, NEDD8, NEFH, NEFL, NEGR1, NFASC, NHERF1, NIPSNAP1, NIPSNAP2, NLGN1, NLGN2, NME1, NME2, NMRAL1, NONO, NPEPPS, NPM1, NPTN, NPTXR, NQO1, NRCAM, NSF, NTM, NUCLEOLIN, NUDC, NUGGC, NUTF2, OAT, OGDH, OLFM1, OMG, OPA1, OPCML, OXCT1, OXR1, P4HB, PACSIN1, PADI2, PAFAH1B1, PAFAH1B3, PAK1, PALM, PARK7, PC, PCBP2, PCBP3, PCBP4, PCCA, PCDH1, PCP4, PCSK1N, PCYT2, PDCD5, PDCD6, PDHA1, PDHB, PDIA3, PDIA4, PDIA6, PDXDC1, PDXK, PDXP, PDYN, PEA15, PEBP1, PEX1, PFAS, PFKL, PFKM, PFKP, PFN1, PFN2, PGAM1, PGAM2, PGD, PGK1, PGK2, PGLS, PGM1, PGM2L1, PGP, PGRMC1, PHB1, PHB2, PHGDH, PHYHIP, PHYHIPL, PIP4K2A, PIP4K2B, PIP5K1A, PITPNA, PITPNB, PITPNM1, PKLR, PKM, PLD3, PLEC, PLIN3, PLP1, PLPP3, PLS1, PLS3, PLXNB1, PMM1, PNPO, PPIA, PPIB, PPID, PPM1A, PPM1B, PPM1E, PPM1F, PPM1H, PPP1CB, PPP1R21, PPP1R7, PPP1R9B, PPP2R1A, PPP2R2A, PPP2R2C, PPP2R5B, PPP2R5E, PPP3CA, PPP3CB, PPP3R1, PPT1, PRAF2, PRDX1, PRDX2, PRDX3, PRDX5, PRDX6, PRKAA1, PRKACA, PRKACB, PRKAR2B, PRKCA, PRKCG, PRMT5, PRNP, PRPH, PRPS1, PRPS1L1, PRRT2, PRSS2, PRXL2A, PSAP, PSAT1, PSMA1, PSMA6, PSMA7, PSMA8, PSMB1, PSMB2, PSMB4, PSMB5, PSMB6, PSMC1, PSMC2, PSMD11, PSMD13, PSMD2, PSMD5, PSMD6, PSMD9, PTGES3, PTPA, PTPRZ1, PURA, PURB, PYGB, PYGL, PYGM, QDPR, RAB10, RAB11A, RAB11B, RAB14, RAB18, RAB1A, RAB1B, RAB21, RAB25, RAB2A, RAB2B, RAB3A, RAB3C, RAB3D, RAB3GAP2, RAB5A, RAB5B, RAB5C, RAB6A, RAB6B, RAB7A, RAB8B, RAC1, RAC2, RACK1, RALA, RALB, RAN, RANBP1, RAP1B, RAP1GDS1, RARS1, RBMX, RBMXL1, RDX, REEP1, REEP5, RFTN2, RGS6, RHOA, RHOB, RHOC, RHOG, RHOQ, RIDA, RNASE4, RNF14, RNH1, ROCK1, ROCK2, RPH3A, RPL10, RPL10A, RPL10L, RPL11, RPL12, RPL13, RPL14, RPL17, RPL18, RPL18A, RPL19, RPL21, RPL24, RPL26, RPL27, RPL27A, RPL3, RPL30, RPL31, RPL4, RPL6, RPL7, RPL7A, RPS13, RPS14, RPS15, RPS16, RPS18, RPS19, RPS2, RPS20, RPS26, RPS27A, RPS27L, RPS28, RPS3, RPS4Y1, RPS5, RPS6, RPS8, RPS9, RPSA, RRAS, RRAS2, RTN1, RTN3, RTN4, RUFY3, S100A13, S100B, SAMM50, SAR1B, SARS1, SCN2A, SCN2B, SCRN1, SDHA, SDHAF1, SDHB, SDHC, SEC22B, SEPTIN11, SEPTIN2, SEPTIN3, SEPTIN4, SEPTIN5, SEPTIN6, SEPTIN7, SEPTIN8, SEPTIN9, SERPINB1, SERPINB6, SET, SETSIP, SFN, SFPQ, SFXN1, SFXN3, SFXN5, SGTA, SH3BGRL3, SH3GL2, SH3GLB2, SHMT2, SIRPA, SIRT2, SKP1, SLC12A1, SLC12A2, SLC12A5, SLC16A1, SLC17A1, SLC17A2, SLC17A4, SLC17A5, SLC17A6, SLC17A7, SLC17A8, SLC1A2, SLC1A3, SLC1A4, SLC1A6, SLC22A4, SLC24A2, SLC25A11, SLC25A12, SLC25A18, SLC25A22, SLC25A25, SLC25A3, SLC25A4, SLC25A5, SLC27A1, SLC30A3, SLC32A1, SLC3A2, SLC4A4, SLC6A11, SLC6A15, SLC6A17, SLC6A5, SLC6A9, SLC7A5, SLC8A1, SNAP23, SNAP25, SNAP91, SNCA, SNCB, SNRNP200, SNRNP70, SNRPD3, SNRPF, SNTA1, SNX1, SNX2, SOD1, SOD2, SPAG9, SPARCL1, SPR, SPTA1, SPTAN1, SPTBN1, SQSTM1, SRI, SRSF1, SRSF2, SRSF3, SRSF4, SRSF6, SRSF7, ST13, STAMBP, STIP1, STMN1, STMN2, STX1A, STX1B, STXBP1, STXBP5, SUCLA2, SUCLG1, SUMO2, SUMO3, SUOX, SV2A, SVIP, SYCE3, SYN1, SYN2, SYNGR1, SYNGR3, SYNJ1, SYNJ2, SYNJ2BP, SYNPO, SYP, SYPL1, SYT1, SYT2, TAGLN, TALDO1, TARDBP, TBC1D10B, TBCD, TF, THY1, TIMM50, TKT, TLR8, TMED7, TMEM11, TMEM35A, TMEM65, TMX1, TNR, TOR1AIP1, TPI1, TPM3, TPP1, TPP2, TPPP, TPPP3, TPT1, TRAP1, TRIM2, TRIM3, TSC22D1, TSC22D2, TSC22D4, TSG101, TSN, TSPAN2, TST, TTC9, TTYH1, TTYH3, TUBA1B, TUBA4A, TUBB, TUBB1, TUBB2A, TUBB2B, TUBB3, TUBB4A, TUBB4B, TUBB6, TUFM, TXN, TXNL1, TXNRD1, UBA1, UBC, UBE2D2, UBE2D3, UBE2D4, UBE2M, UBE2N, UBE2V1, UBE2V2, UBQLN1, UBQLN2, UBQLN4, UCHL1, UCHL3, UGP2, UQCRB, UQCRC1, UQCRC2, UQCRFS1, UQCRQ, USP14, USP5, USP8, USP9X, VAMP1, VAMP2, VAMP3, VAPA, VAPB, VARS1, VAT1, VCAN, VCL, VCP, VDAC1, VDAC2, VDAC3, VIM, VPS26A, VPS26B, VPS29, VPS35, VPS4A, VPS4B, VSNL1, VWA5A, WASF1, WASF3, WDR1, WDR7, WFS1, WIPF3, XPNPEP1, YARS1, YKT6, YWHAB, YWHAE, YWHAG, YWHAH, YWHAQ, YWHAZ
